Paper: PMC7333460
Source: Rummagene, which extracts columns of genes from supplementary tables. Genes are given as human symbols even where the study used another organism, and not in the table's order.

Column: Table_4.xlsx-miRNA_NS_up-Gene
Caption: signatures were obtained by using a consensus of 12 miRNA target prediction algorithms ( **Supplementary Table S4**)  Click here for additional data file
Genes (43): EDNRB, TMSB10, MAP7, SLC25A4, SCD, SFRP2, TFRC, JARID2, TFG, GPM6B, IRF2BPL, RBM47, ZFP42, EZR, CDAN1, RASL11B, LDLR, GRSF1, SRSF6, UCHL1, CCND2, EIF4A1, SOX2, SOX4, XPNPEP3, SRSF2, TDG, RBPMS2, SLC16A12, VCL, GLDC, BCL11A, MAT2A, HNRNPA2B1, DTNA, SEPHS1, H3-3A, ATP1B1, TMEM258, PPM1B, ACTA1, NUCKS1, ACOT7

Column: Table_4.xlsx-miRNA_NS_down-Gene
Caption: signatures were obtained by using a consensus of 12 miRNA target prediction algorithms ( **Supplementary Table S4**)  Click here for additional data file
Genes (66): AUTS2, GNAS, S100A10, SCARB2, PPP1CC, ACTG1, MARCKS, MAPRE1, PDLIM1, GJA1, FKBP1A, KLF11, PCDH18, BASP1, LDHA, PFN2, SERPINE2, MORF4L2, PLS3, WLS, FOS, IRX2, YWHAH, ALDOA, JAM3, PIK3R2, TMSB4X, USP9X, SKP2, BCL2L1, HNRNPK, FSCN1, PRKCB, TEK, XPNPEP1, COL1A1, MACROH2A2, CNTNAP2, RGMA, F2R, SLC25A3, SIAH1, ZDHHC9, EGR2, NUAK1, ALPL, ZIC3, PPA1, SH3KBP1, COL1A2, CLIP3, SMS, CCN2, FOSB, CIRBP, CEBPZ, EFNB2, UBE3C, COL4A1, SOD1, IGF2R, SNX3, LAMP2, ID2, IGFBP5, YWHAB

Column: Table_4.xlsx-miRNA_LS_up-Gene
Caption: signatures were obtained by using a consensus of 12 miRNA target prediction algorithms ( **Supplementary Table S4**)  Click here for additional data file
Genes (71): COL5A2, WLS, EREG, SERPINE1, HAPLN1, CAV1, TGFB2, MEIS2, COL1A2, TM4SF1, LOX, IL13RA1, PLK2, FN1, CD109, SEMA3C, PTGS2, PDGFRA, TGFBI, CXCL8, KLF6, F2RL2, COL1A1, ADAM19, FAP, TIMP2, CALD1, CAV2, FBN1, FBXO32, EPAS1, ANGPT2, LPCAT2, SULF1, MBNL1, NR2F2, COL3A1, TNFRSF19, ITGA2, WNT5A, CPA4, IGFBP5, LEF1, AHR, CTSK, TNC, ITGA5, QPCT, EMP1, DUSP6, SNAI2, LTBP2, DOCK10, ANTXR2, SRPX2, DYNLT3, SLITRK6, PRTG, NRP1, PDGFRB, COL12A1, SOAT1, TMF1, ARID5B, TIMP3, GRIA3, HTRA1, ZNF521, GRK5, KIAA1549L, DKK2

Column: Table_4.xlsx-miRNA_LS_down-Gene
Caption: signatures were obtained by using a consensus of 12 miRNA target prediction algorithms ( **Supplementary Table S4**)  Click here for additional data file
Genes (28): TOX, FRAS1, BEND3, SLC7A8, MFHAS1, SLC16A9, PTCH1, LYPLA1, PRKCB, FGFR2, DAZL, INSR, PLP1, C1orf21, APH1B, ERBB3, RNF125, HSPA2, IFI30, SLCO1A2, RND2, MYB, RRAGD, PAIP2B, DDIT4, KCND2, NELL2, ZIC3

Column: Table_1.xlsx-Noonan_Syndrome-Gene_symbols
Caption: on ranked fold change values were extracted as NS and LS transcriptomic signatures (see **Supplementary Table S1**)  Click here for additional data file
Genes (484): SNRPN, SNRPD2, TDG, PSMD12, JARID2, SCARB2, RPSA, FOXN3, MGST1, MCM7, POU5F1B, TRO, THAP12, ACTA1, ENO1, FIGNL2, RASL11B, EIF4A1, ATP6AP2, DERA, RPL4, GJA1, TMSB15A, NUP62, POLR1D, AHCY, PDLIM1, CDC20, HNRNPA2B1, RPS11, MORF4L2, CRABP2, TFG, RPL6, NCOA4, DLK1, FKBP1A, THY1, TEK, HSPB1, RPS29, NDUFA8, SOCS2, SIAH1, SNRPF, NME4, RPL32, PRPS1, XPNPEP1, ZNF674, UBA52, IRX3, HMGA1, MCM3, ATP5PD, XTBD1, NDUFS5, SLIRP, GAL, NFE2L3, ADM, HES4, CAMLG, HK1, PMEL, CTSL, MDH1, CYP26A1, DDB1, BEX1, RPS24, LGALS1, PSAP, FAM177A1, TIMP1, BCL11A, CNN3, H3-3A, IFITM3, SFRP2, RPS2, GSTP1, PPP1CC, HCFC1, CCN2, MSMO1, FST, UHRF1, NOP53, SAE1, TSC22D1, POTEF, RPL17, SLC25A4, RPL27, SLC16A12, RBM47, DPPA4, RPS26, CMIP, MCM6, GNAS, CXCL5, AURKAIP1, RAI14, TCEA1, ZDHHC9, ALPL, RPS10, IMPDH2, ORC6, MRPS21, XPNPEP3, EPHA1, JAM3, ALDOA, BEX3, MIF, S100A4, ZYX, MAD2L2, CIRBP, MSX1, LAMP2, SPRY4, SOD1, PSME1, EEF1A1, GPM6B, SKP2, FDFT1, DBNDD1, NET1, FAU, TXNDC17, PRMT1, TXNDC12, RBMS1, OAT, BAX, RND3, CTSB, PSMD10, IGFBP5, PROM1, STK24, ODC1, ZSCAN10, TPI1, ZMIZ1, UPP1, RPS15A, FBL, RPS8, PNPT1, ATP5MC2, RPS15, NDUFA3, RPL12, PRKCB, CEBPZ, COL4A1, COX5B, GSTM1, ALDH7A1, NUCKS1, SRSF2, AUTS2, CXXC5, AMY1C, DCTPP1, GNL3, RPS4X, RPL38, COMMD7, ANXA5, SPP1, COL1A2, FRAT2, RPS19, RPL27A, NNAT, UCHL1, MT1H, WLS, RPL41, IGF2R, UQCRFS1, RWDD1, SPATS2L, VCL, SOX4, CDC16, MACROH2A2, C1QBP, IL18, TMSB15B, TMSB10, HNRNPK, TMSB4X, NONO, RPS5, RPL24, TKT, RPL39, COL1A1, EEF1G, WARS1, SLC2A1, TTC3, MT1A, CAVIN1, SLC25A3, PAM, EDF1, SRSF5, CETN2, CDAN1, WDR18, ZNHIT3, RRM1, DSG2, ZNF549, UBE3C, SPRY1, MAGED1, MFGE8, NUDT11, SNX3, SLC2A8, RPL9, ANXA2, PDE4C, SRRT, EDNRB, CCNI, BCL2L1, HSP90AB1, EBPL, TCEAL4, EZR, DDX39A, PRDX1, RPS16, SLC2A3, ATP6V0C, DEGS1, CHCHD2, CBS, PTTG1, ALKBH5, PPA1, ACLY, SLC25A51, FSCN1, ACTB, BEX4, IFITM2, EIF3L, NICOL1, MAPRE1, TMEM258, RPL30, AKAP7, MAP7, TCEAL3, PHLDA1, ATP5ME, ID3, COX17, MAT2A, SRSF6, MRPS6, MT1F, RPLP0, EGR2, ZFP42, RPLP2, RPL37A, NOP56, INSIG1, RPL10A, GSTO1, DNMT3B, LDHA, GGA1, TERF1, TXN, PLS3, VIM, TMEM14C, RPS17, DPY30, NBDY, KANSL3, TCEAL9, EIF5A, BOLA3, RPS3A, ID2, MARCKS, ESYT2, CLIP3, GCN1, POU5F1, GSTM2, IFITM1, SLC66A2, HMGN1, SLC7A5, CMAS, DTNA, IRX2, CRABP1, COPA, EPCAM, JUND, RPL26, YWHAB, PFN2, GLDC, BNIP3, TMED3, CFL1, HAS3, CNTNAP2, AASS, UBE2C, SLC3A2, CLEC2D, SRP14, NPIPB2, AMY1A, CALM3, GJC1, ATP5MF, ANXA1, TCEAL8, BASP1, ARAP3, RCC2, EML1, GNS, TST, MT1G, FLNC, NDUFS4, TFRC, IRF2BPL, FOS, ATP6V0E1, FEZ1, ATP1B1, CKS1B, TCEAL2, SOX2, PTBP1, USP9X, ATP5F1B, TOMM20, GPC4, SLC44A1, RPL18A, RPL39L, F2R, GAPDH, GRSF1, GLRX5, MT1X, FTL, TAGLN, RPL18, PGAM1, G3BP2, SLC35E2B, FOSB, ACTG1, RPS20, RPS9, LAIR1, NUCLEOLIN, TOMM7, STK26, NLGN4X, SPARC, TRIML2, RPL36, PDLIM7, ZIC3, SEMA6A, SMS, CALM2, CD24, ZNF430, RPL3, PAICS, EEF2, RPS27L, RPS25, CCND2, PUF60, RNASET2, SCD, CTXN1, CDCA4, ITIH5, OCIAD2, NPIPB13, ITPR3, RGMA, NDUFS8, RPL35A, NME1, S100A10, LAPTM4B, HNRNPAB, MSH6, LDLR, SERF1B, SLC25A5, KLF11, CCDC34, TMBIM6, URI1, PSMB1, NOP10, APRT, GABPB2, RPS6, ACOT7, RAB17, PPM1B, COX7C, PIK3R2, ATIC, RBPMS2, YWHAH, LILRB3, MYH9, NPC2, TOMM40, FGFR3, NDN, PFDN5, CSNK1E, SEPHS1, EFNB2, CNN2, CD81, HSPA8, RPS4Y1, RPLP1, BTF3, SERPINE2, HINT1, COX7A2, POLR3G, HNRNPR, CNMD, TPT1, SH3KBP1, HMGCS1, H4C3, NUAK1, EVL, PCDH18, GRPR, RPS12, CTSV, TUBB2B, SCNN1A, HLA-A, RPS13, HSP90AA1, RPS27, CS, RPL11, ACTA2, ERBB2, RPL8, OAZ1, ASS1, STOM, SNRPG

Column: Table_1.xlsx-LEPOARD_Syndrome-Gene_symbols
Caption: on ranked fold change values were extracted as NS and LS transcriptomic signatures (see **Supplementary Table S1**)  Click here for additional data file
Genes (406): CER1, CCL26, TAS2R14, LPCAT2, OR1N1, CDH11, PGAM1, DKK1, HP, MX2, SLC13A3, SLC16A4, KIT, CLIP4, OR52N5, EREG, CLDN10, HSPA2, TAS2R43, CYP3A7-CYP3A51P, PLPP1, FPGT-TNNI3K, GREM1, CTSH, TIMP3, OR1K1, HERC6, TNFRSF19, PHLDB2, SPRR2A, ZNF878, CAPN2, SEMA3C, PSMD5, SLC16A6, SERPINB8, RNF125, LAMA2, ITGA1, SALL2, SYT6, NMU, CASP9, AK5, KCNG3, CXCL16, COL12A1, PDGFRB, AHR, PCDHGA10, ANKRD1, DKK2, BEND3, ITGA4, AHNAK, PLCH1, PGAM4, IFNA7, OR2M5, RAB27B, CASP4, NELL2, IGFBP7, INSYN2B, RRAGD, FAP, COL1A2, TNFRSF10D, GPRC5B, ACBD7, SLITRK6, TRPC4, ENDOD1, MEIOC, GCOM1, HTRA1, TAFA4, CAV2, NEFL, ITGB6, CALD1, KRTAP2-3, PDE7B, PLP1, KIAA0408, SYT11, SLC7A8, UQCRH, KLF6, ZNF208, FBXO32, IDO1, NR2F2, MMP1, CES1, CTSK, SERPINB1, ZNF280D, COL6A1, MBNL1, RHOJ, TGM2, H2BC3, PLAU, ITGA2, HHLA1, LARGE2, TSPYL5, PMP22, TMEM256, RIN2, RIPOR2, PLBD1, PTGS2, COL1A1, PRRX1, GALNT5, PCDHGA5, ITGB3, C1orf21, ANGPT2, IL1B, ZNF521, SLC15A3, DHRS3, PTCH1, CXCL1, NPY1R, PRTG, RPEL1, ZYG11A, CPED1, ANXA1, FRAT2, NRP1, SERTAD4, ARID5B, TOX3, ZNF732, DAZL, SERPINE1, ITGAV, THBS1, ERBB3, TBC1D19, SMPDL3B, KIFAP3, GRIA3, NEDD4, SPANXN2, ADAM9, PCDHB5, CD99, CHRNA1, PLAAT5, DUSP6, NMNAT2, ITGA8, ITGA5, EPAS1, TGFB2, PAIP2B, ZNF680, LOX, ID1, APELA, GRK5, HAUS4, HIGD2A, TENT5B, CTH, QPCT, ZEB1, IL18, NT5E, DUSP4, PYGM, H3C1, SERPINB3, ITGA11, DPPA2, WNT5A, ENC1, SCGB3A2, SULF1, LYPLA1, PCDHGB5, FHIP1A, ACTG2, ARG2, CBLN1, MICAL2, RGS4, PMEL, PDGFC, CAV1, XG, TAS2R30, MMP14, ZNF560, PDCD1LG2, ADAM19, LRAT, DDR2, ACTN3, SNAI2, A2ML1, PWP2, PHLDA1, PCDHGB6, INHBA, GPC3, GREB1L, ACVR2B, CPT1C, ANTXR2, SRPX2, PRKCB, MFHAS1, LGALS1, QNG1, PRSS23, PXYLP1, FABP7, SLC27A2, CACNA2D2, PRDM14, SPP1, TNC, SACS, FAM162A, F2RL2, CCL2, ZHX2, DHFR, PDK3, IL13RA1, FRAS1, COL6A2, PDGFRA, ZNF736, TTC3, FN1, DSG3, THBS2, CFAP95, SLCO1A2, CR2, MMP13, RBP7, EDNRA, IGFBP3, TESK2, FOXI3, IER3, KRTAP27-1, CFH, MXRA5, LCP1, TMF1, COL3A1, OR2J1, LPAR3, DDX25, AMIGO2, H3C3, ZNF716, ZIC3, ATP10D, ROCK2, CD109, FIBIN, ARHGEF35, HOXB2, HAPLN1, GLIPR1, CD44, PRODH, FBN1, ANPEP, NLRP12, MEIS2, ACSM3, DDIT4, WLS, PRKCQ, IL6ST, HPDL, KCND2, TIMP2, NSUN7, EMP1, BGN, PIPOX, UGT8, SIX1, ARHGAP29, FLT3, ARHGDIB, HTR1D, SLC16A9, PHGR1, TGFBI, ADAM12, DYNLT3, RFTN2, MMP9, MBNL2, PLAT, CNMD, DEFB112, PRICKLE1, COL6A3, PRAMEF11, FRMD6, TM4SF1, VEGFD, FAM20A, AFP, SLIT2, LUM, RWDD2B, H2AC12, MYOF, ITPRID2, SRPX, NODAL, SLC2A12, CEP170, SOAT1, TOX, RND2, MT1G, NLRP2, CGNL1, LEF1, LTBP2, ENO2, ZNF528, GALNT12, SCNN1G, RGPD2, IFI16, CRIPTO, PLK2, HERC5, BICC1, COX7C, OR1E2, APH1B, H1-1, ST6GAL1, LAMA4, SYCP2L, RPS6KA3, OR4N5, JUN, RNF152, ALDOC, MEIS1, ECM1, H2AC14, SYN3, TLR4, UGT2B17, ARHGAP18, IGSF1, FGFR2, ANKRD36C, ATP8A2, DLX1, ZNG1B, IGFBP5, GBP1, CCDC160, CXCL8, DNAJC15, IFI30, SCNN1A, OTX2, CTSB, OR8I2, PPM1E, KIAA1549L, DOCK10, UTS2, PMEPA1, CPA4, PTX3, ZNF229, TNFRSF11A, SYTL5, MMP2, VRTN, LRRC17, OXCT1, SLC7A3, ADGRL4, TFPI, MYB, COL5A2, COCH, HEBP1, GPRC5A, POSTN, INSR

Column: Table_3.xlsx-string_interactions_NS-node1
Caption: using the Database for Annotation, Visualization and Integrated Discovery (DAVID) ( Figure 3 and **Supplementary Table S3**)  Click here for additional data file
Genes (303): YWHAB, DPY30, COL1A1, CSNK1E, NOP53, RPS9, RGMA, RPS15, STOM, RPS5, PGAM1, SRSF5, SEMA6A, GSTM1, EVL, FLNC, CCN2, EEF1G, FOSB, ANXA1, RPL35A, MGST1, GJA1, RPL18A, EDNRB, IFITM1, RWDD1, ACTG1, BTF3, ENO1, WLS, PROM1, S100A4, CKS1B, TST, TOMM40, MRPS6, CBS, SCD, RPS20, HNRNPAB, SLC2A1, MSX1, RPS12, S100A10, BOLA3, ANXA5, PRDX1, ACTA2, SOCS2, TFRC, RPSA, XPNPEP1, TAGLN, CALM3, RPS2, PTTG1, TKT, TPI1, RPS19, NCOA4, SLC3A2, RPS29, MORF4L2, ADM, TEK, ATP5F1B, HNRNPA2B1, HNRNPK, MARCKS, RPL41, SOD1, FOS, GSTP1, RPL37A, CDC20, FSCN1, ITPR3, RPS17, DDB1, RPS15A, GNAS, RPL3, PNPT1, RPL17, ALPL, JUND, SNRPN, NOP10, SPP1, PSAP, DCTPP1, IMPDH2, GRPR, PPA1, RPLP2, CHCHD2, COX7C, TCEA1, FTL, LDLR, SLC2A8, PTBP1, UHRF1, AMY1A, POU5F1B, ZYX, GNL3, SNRPG, ACTB, NDUFA3, RBMS1, RPL39L, SH3KBP1, POTEF, DNMT3B, ZIC3, MCM7, RRM1, TDG, LAIR1, FDFT1, RPL4, RPS6, CD24, NDUFA8, ATP5PD, UBA52, PMEL, EML1, STK26, MT1F, SRRT, EZR, COPA, GAPDH, NOP56, OAZ1, ALDH7A1, TXN, ATP6V0E1, CRABP1, CS, MT1G, NDUFS4, MAPRE1, EEF1A1, SLIRP, TPT1, SEPHS1, FGFR3, MFGE8, RPS3A, APRT, MRPS21, USP9X, RPS27, BCL2L1, HSP90AB1, MCM3, NME1, RPL26, PRMT1, COX7A2, PFDN5, BNIP3, HCFC1, POLR3G, ATP5ME, IGF2R, RPLP0, TIMP1, COL1A2, ANXA2, NLGN4X, HINT1, SNRPF, RCC2, CRABP2, COX17, SLC25A4, FAU, HMGCS1, RPL39, CXCL5, RPS26, IFITM3, MCM6, RPS11, HLA-A, GSTO1, H4C3, ACTA1, COX5B, F2R, NPC2, LDHA, ATP5MF, RNASET2, RPS27L, MT1A, NDUFS5, UBE2C, PSMB1, IFITM2, POU5F1, UQCRFS1, PSMD12, MAT2A, THY1, RPLP1, SIAH1, MT1X, RPL24, NUCLEOLIN, SRSF6, POLR1D, ERBB2, RPS16, OAT, SKP2, TOMM7, CDC16, HSP90AA1, JARID2, GABPB2, RPL38, DEGS1, ZFP42, CETN2, CNN2, KANSL3, RPS24, LAMP2, CAVIN1, DERA, RPL11, RPL18, RPL32, HMGN1, RPL30, SPRY1, MACROH2A2, UBE3C, NUP62, RPS13, TMSB4X, EIF5A, RPL27, MDH1, TCEAL8, DPPA4, EPHA1, CTSV, RPL10A, ODC1, SLC25A5, ATP5MC2, PFN2, GJC1, COMMD7, RPL12, ATP6V0C, ALDOA, BAX, TOMM20, PAICS, SRSF2, INSIG1, RPS4X, RPL6, PUF60, RPL27A, FKBP1A, IGFBP5, HSPA8, RPL36, EEF2, ASS1, CTSB, EPCAM, RPS10, COL4A1, RPS8, CFL1, HNRNPR, SRP14, EIF3L, SOX2, PLS3, GNS, WDR18, SMS, NDUFS8, RPL9, RPL8, PSME1, SPARC, ATP6AP2, SNRPD2, HK1, RPS25, EIF4A1

Column: Table_3.xlsx-string_interactions_NS-node2
Caption: using the Database for Annotation, Visualization and Integrated Discovery (DAVID) ( Figure 3 and **Supplementary Table S3**)  Click here for additional data file
Genes (305): HNRNPR, EPCAM, GNL3, CSNK1E, RPL35A, UHRF1, CALM2, LILRB3, RPL6, IMPDH2, RPS20, ACLY, SCARB2, RPLP0, COX5B, GSTM1, RPS15, ZFP42, USP9X, SKP2, ATP5PD, GJA1, GCN1, PFDN5, RPL39, DEGS1, GNS, NUCLEOLIN, TPI1, COX17, TCEAL4, ATP5F1B, NDN, COX7A2, TAGLN, EIF4A1, NUDT11, TKT, DDB1, FOS, CBS, ZYX, LGALS1, IFITM3, ANXA5, NFE2L3, FKBP1A, HNRNPK, CALM3, RPS9, SEMA6A, PDE4C, CNN2, NUAK1, STK24, GGA1, RPS10, RPL10A, NME4, IFITM1, AMY1C, RPS4X, ZIC3, PPA1, BTF3, ACTA2, THY1, SLC2A3, ANXA1, RPS5, RPL30, HSP90AA1, SRSF5, RPS26, CDC16, SOD1, NOP10, RPS2, CAVIN1, RPS19, RPL11, SRSF2, ERBB2, STOM, BCL2L1, EEF2, ALDOA, RRM1, RPL38, POTEF, RPL8, RPLP2, PTTG1, PSMB1, ODC1, ASS1, ATP5ME, ACTB, SNRPD2, FAU, WARS1, EGR2, GAL, GAPDH, HK1, SLC3A2, TMED3, RPS24, MGST1, PSAP, MCM6, TPT1, TUBB2B, SPARC, MACROH2A2, CKS1B, GSTM2, CYP26A1, MT1H, MDH1, ENO1, RPL9, SRP14, EIF5A, HSPA8, AASS, PRPS1, HMGCS1, TOMM20, ORC6, RPS16, RPLP1, EEF1G, VCL, ATP6AP2, CCND2, PFN2, RPL39L, MSH6, COL1A2, EPHA1, NDUFS8, MT1F, PUF60, DERA, HMGN1, UBA52, RPL36, SH3KBP1, COMMD7, UCHL1, RPL4, CDC20, RPS29, MAPRE1, RPL27A, DPY30, SLC25A4, DCTPP1, FBL, NDUFS5, RPS8, SIAH1, NONO, EDNRB, MIF, MAD2L2, PIK3R2, AHCY, MYH9, EEF1A1, TMSB4X, SPRY4, IGF2R, SAE1, HCFC1, OAT, ATP5MF, RPS13, NME1, CFL1, CS, SLC25A3, CLIP3, UBE2C, CD81, RPL27, FTL, BAX, CETN2, EZR, PGAM1, PPP1CC, SNRPF, SLC7A5, JUND, PSME1, SRSF6, ZSCAN10, RPS3A, COL1A1, FOSB, HNRNPA2B1, RPS6, SLC25A5, LAMP2, RPL32, DNMT3B, CTSL, POU5F1, MAT2A, PLS3, AURKAIP1, EVL, ATIC, RPL12, PSMD12, NOP53, RNASET2, PTBP1, C1QBP, UBE3C, UQCRFS1, RPL18, PSMD10, BASP1, YWHAB, EFNB2, EDF1, RPL3, PRKCB, RPS12, SLC2A1, NOP56, URI1, RPSA, CEBPZ, SCNN1A, RPS15A, COX7C, MRPS6, MSMO1, RPS17, HINT1, RPS27, MT1X, HSPB1, HSP90AB1, RCC2, RPL37A, RPL41, H4C3, GLRX5, TOMM7, RPS27L, SLC2A8, FLNC, RPL17, HLA-A, H3-3A, ALPL, PROM1, TMSB10, S100A4, MFGE8, NDUFA8, CXCL5, TXN, PAM, SNX3, FSCN1, SNRPG, ITPR3, RPL18A, ANXA2, GNAS, CHCHD2, SOX2, TFRC, GSTO1, MCM7, ATP6V0C, RPS25, NUP62, WDR18, XPNPEP3, DDX39A, RPS11, S100A10, F2R, ACTA1, SNRPN, IGFBP5, HMGA1, CTSB, RPL26, RPL24, NDUFS4, POLR3G, YWHAH, TIMP1, POLR1D, CNTNAP2, PRDX1, FST

Column: Table_3.xlsx-string_interactions_LS-node1
Caption: using the Database for Annotation, Visualization and Integrated Discovery (DAVID) ( Figure 3 and **Supplementary Table S3**)  Click here for additional data file
Genes (155): GREM1, DDR2, CYP3A7, PTGS2, QPCT, SYT11, FN1, PRDM14, CALD1, ZEB1, FBN1, MX2, IL1B, PRICKLE1, AFP, TNC, LYPLA1, EDNRA, DLX1, COL6A2, ADAM12, ITGA4, NMNAT2, COX7C, PGAM1, ANPEP, IGFBP3, IGFBP5, ANXA1, EPAS1, NR2F2, ITGB3, PLAU, FBXO32, COL3A1, ALDOC, TIMP3, LAMA2, PIPOX, IFI30, TGFBI, SYTL5, COL1A1, ID1, NPY1R, ARHGEF35, ITGA11, SNAI2, HTR1D, PRSS23, PDGFRB, RHOJ, ITGA8, THBS2, SLC27A2, ENO2, ITGA2, COL12A1, IGSF1, ITGAV, H3C3, PGAM4, LEF1, TGM2, SERPINE1, HP, H2AC12, H3C1, MMP9, MMP14, HSPA2, CTSK, IDO1, CXCL16, BGN, HOXB2, TNFRSF11A, MYB, TIMP2, CXCL1, ERBB3, GPC3, JUN, SERPINB8, NEFL, ITGA5, CAPN2, MEIS2, CASP4, LOX, SPRR2A, HERC5, FAM20A, FGFR2, GRK5, ZIC3, KLF6, DHRS3, DKK1, POSTN, NODAL, IGFBP7, ACTG2, DUSP6, COL6A3, VEGFD, CTH, GRIA3, F2RL2, ACVR2B, TLR4, SERPINB3, XG, CES1, NEDD4, TAS2R30, CRIPTO, CXCL8, WLS, SPP1, TAS2R43, H2BC3, COL5A2, CER1, COL1A2, COL6A1, ITGB6, THBS1, SCNN1A, IL18, CHRNA1, MMP13, LPAR3, PTX3, CDH11, CCL2, ACTN3, ROCK2, ANGPT2, PDGFC, CASP9, MMP1, CD44, ITGA1, H2AC14, TGFB2, ARHGAP18, NMU, NRP1, TAS2R14, ECM1, LUM, CAV1, AHNAK, PRKCB

Column: Table_3.xlsx-string_interactions_LS-node2
Caption: using the Database for Annotation, Visualization and Integrated Discovery (DAVID) ( Figure 3 and **Supplementary Table S3**)  Click here for additional data file
Genes (151): IGFBP3, PRKCB, TGM2, SULF1, ARHGDIB, CRIPTO, ACVR2B, ITGA5, VEGFD, PTCH1, COL1A2, QPCT, ITGA8, MEIS1, CDH11, PGAM1, GRK5, LAMA2, EREG, GPC3, DUSP4, UQCRH, HP, LPAR3, H2AC12, HERC5, RAB27B, TGFB2, LOX, CHRNA1, HTR1D, PTGS2, NPY1R, ANPEP, PGAM4, LUM, INSR, COL6A1, DOCK10, PDGFRA, FN1, IGFBP7, FAP, PRKCQ, H2AC14, SERPINE1, MMP14, SEMA3C, SCNN1A, EPAS1, F2RL2, LGALS1, TIMP3, TAS2R14, NT5E, GBP1, H3C1, ITGA1, MMP9, TNC, FLT3, ALDOC, GRIA3, LPCAT2, ARHGAP29, CAV1, H2BC3, WNT5A, TLR4, ITGA11, THBS2, CXCL8, ITGA4, DKK2, LRAT, SCNN1G, COL6A3, PSMD5, MMP2, CD99, DLX1, HSPA2, INHBA, PTX3, MMP13, TIMP2, ITGA2, CAV2, ITGAV, THBS1, HERC6, IL18, ITGB6, CTSK, KIT, TOX3, PYGM, H1-1, CTSH, RHOJ, IL1B, CTSB, CALD1, LAMA4, NEDD4, PMEPA1, CXCL1, MMP1, OTX2, TGFBI, IFI30, FGFR2, COL3A1, PDGFRB, EDNRA, COL12A1, ZHX2, PLAT, DAZL, CCL2, NRP1, NODAL, HOXB2, NMU, UGT2B17, CXCL16, IGFBP5, FBN1, ZIC3, CASP9, TAS2R43, COL5A2, SLC27A2, UTS2, AHR, SPP1, JUN, COL1A1, PLAU, CAPN2, PRSS23, BGN, ANXA1, ROCK2, DSG3, COL6A2, SYN3, HEBP1, AFP, LEF1, DKK1

Column: Table_3.xlsx-MCODE_NS_top_3_clusters-Unnamed_5; Table_3.xlsx-MCODE_NS_top_3_clusters-Unnamed_8
Caption: using the Database for Annotation, Visualization and Integrated Discovery (DAVID) ( Figure 3 and **Supplementary Table S3**)  Click here for additional data file
Genes (85): RPL9, RPL27, CDC20, RPS17, RPL8, SNRPG, RPS3A, EIF3L, RPS19, RPS24, RPL32, RPS26, HNRNPA2B1, RPL36, SRSF6, RPL35A, HSPA8, TOMM7, RPL27A, RPL17, TPT1, PUF60, RPS8, RPL24, RPS9, SNRPN, RPS27L, CDC16, PTTG1, SNRPD2, RPLP1, HNRNPK, CKS1B, RPL12, RPL18, RPL11, RPLP2, RPL10A, RPS12, SRP14, PSMD10, SKP2, FAU, RPS5, SNRPF, RPS10, SRSF5, RPS25, UBA52, RPL18A, SRRT, EEF1A1, RPLP0, RPS15A, RPS29, RPL38, RPL6, RPL3, RPS4X, RPS20, RPSA, RPL4, UBE2C, RPL30, RPL39L, RPS16, PTBP1, PSMD12, HNRNPR, PSMB1, PFDN5, RPS11, SRSF2, RPS15, RPS27, RPL37A, PSME1, RPS13, EIF4A1, RPL39, RPL26, RPS2, EEF1G, EEF2, RPS6

Column: Table_3.xlsx-MCODE_LS_top_3_clusters-Unnamed_5; Table_3.xlsx-MCODE_LS_top_3_clusters-Unnamed_8
Caption: using the Database for Annotation, Visualization and Integrated Discovery (DAVID) ( Figure 3 and **Supplementary Table S3**)  Click here for additional data file
Genes (49): ITGB3, TAS2R43, TIMP2, IGFBP7, PRSS23, TNC, ITGA4, ITGA5, GPC3, ALDOC, FAM20A, ITGAV, ITGA11, COL6A2, CXCL8, LAMA2, HTR1D, NMU, COL1A2, COL12A1, ANXA1, QPCT, PTX3, HEBP1, FN1, SPP1, ITGB6, TAS2R14, ITGA8, ITGA1, AFP, IGFBP3, CXCL16, THBS2, LAMA4, COL1A1, LPAR3, CTSH, LGALS1, NPY1R, ITGA2, HP, COL5A2, FBN1, COL6A1, TAS2R30, CXCL1, IGFBP5, COL6A3
